Paper: PMC5931137
Source: Rummagene, which extracts columns of genes from supplementary tables. Genes are given as human symbols even where the study used another organism, and not in the table's order.

Column: Table3.xlsx-Supp_T3-Supplementary_Table_3_Associations_with_CHD_SNPs_in_the_MEC_populations_The_red_color_highlights_statisical_significant_results_p_0_05; Table7.xlsx-Supp_T7-Supplementary_Table_7_Sensitivity_Analysis_Associations_with_CHD_SNPs_Using_Controls_with_Claims_The_red_color_highlights_statisical_significant_results_p_0_05
Caption: We examined evidence of replication for 71 CHD variants from 65 regions (**Table S3**)  Associations with CHD SNPs in the MEC populations  Click here for additional data file
Genes (39): ABO ADAMTS7 ANKS1A APOB BCAS3 BRAP BTN2A1 CDK14 CXCL12 EDNRA FLT1 GUCY1A1 HDAC9 HHIPL1 IL6R JCAD KCNK5 KSR2 LDLR LIPA LPL MIA3 MRAS NOS3 PCSK9 PDGFD PHACTR1 PLG PLPP3 SH2B3 SMAD3 SMG6 SORT1 SWAP70 TCF21 TRIB1 UBE2Z WDR12 ZC3HC1
